Paper: PMC10355154
Source: Rummagene, which extracts columns of genes from supplementary tables. Genes are given as human symbols even where the study used another organism, and not in the table's order.

Column: Table_6.xlsx-Suppl_Table_6-Unnamed_1
Caption: only triplets containing downregulated mRNAs (logFC <0 for LN vs. healthy differential expression analysis) (**Supplementary Table 6**)  Click here for additional data file
Genes (42): PIK3C2B, SYNPO, IFNLR1, KCNG1, SOBP, ZDHHC23, ICOSLG, SLC9A7, MGAT5, CLEC17A, PNPLA7, CPNE5, SLC23A1, UGT8, TP73, SPIB, LARGE1, LAMC1, DPF3, PRICKLE1, ITPR1, TNFRSF13C, WEE1, CD200, SOX5, NEK8, BMP8B, B4GALT2, BCL7A, PPFIBP1, TSPAN3, HS3ST1, AP1S3, CNR2, BMP8A, ITM2C, FCRL2, AMZ1, OSBPL10, PEG10, CD40, EXO5
